Gene lists read by software from the paper's tables and supplementary files (Rummagene). Names were converted to human gene symbols, whatever the organism studied; row order is not kept.

Genes (6): ELANE GAPDH MMP2 MMP9 SOD2 VEGFA
Column: cancers-14-05950.nxml--Antibody
Caption: for 15 min. Sections were incubated with diluted anti-glucocorticoid receptor (CST, Danvers, MA, USA, **Table 1**)  Antibodies used in this studyGRΒ2ARTNF-αTGF-βVEGFMMP2MMP9iNOSHNESOD2GAPDH

Paper: PMC9740082
